Source: Rummagene, which extracts columns of genes from supplementary tables. Genes are given as human symbols even where the study used another organism, and not in the table's order.

Genes (5): CCL2, IL6, IL17A, BDNF, GDNF
Column: DataSheet3.xlsx-S4A_ELISA-Supplementary_Table_S4A_ELISA_assay_details

Paper: PMC13574639
